Source: Rummagene, which extracts columns of genes from supplementary tables. Genes are given as human symbols even where the study used another organism, and not in the table's order.

Genes (8): CP, CRP, FABP4, LIPE, MBP, MPZ, PMP2, RBP4
Column: 41598_2022_23544_MOESM1_ESM.docx-3-Protein
Caption: Supplementary Information 1

Genes (153): ABHD10, ACAA2, ACADM, ACADS, ACADVL, ACAT1, ACO2, ACOT1, ACOT13, ACSF2, ADHFE1, AIFM1, AK2, ALDH1A1, ALDH4A1, ALDH5A1, ALDH6A1, ANXA1, ART3, ATP5F1A, ATP5F1B, ATP5F1D, ATP5ME, ATP5MK, ATP5PB, ATP5PO, BDH1, CAMK2D, CAVIN2, CD44, CHCHD2, CKB, CKMT2, COQ5, COQ6, COQ7, COQ8A, COQ9, COX11, COX6B1, CPT2, CS, CYC1, CYCS, DCN, DDX17, DECR1, DLAT, DLD, DLST, ECHS1, ECI1, ECI2, EMILIN1, ETFA, ETFB, ETFDH, FBLN2, FH, FLOT2, GATD3, GOT2, GPT, GSPT2, GYPA, H3C15, HADHA, HADHB, HIBADH, HINT2, HMGCL, HSD17B10, HSPA9, HSPD1, HSPE1, IARS2, IDH2, IDH3A, IDH3B, IMMT, L2HGDH, LCP1, LDHB, LONP1, LRRC59, MAP2K4, MCEE, MDH2, MIX23, MT-ND5, NCAM1, NDUFA10, NDUFA12, NDUFA13, NDUFA2, NDUFA5, NDUFA6, NDUFA7, NDUFA8, NDUFA9, NDUFB10, NDUFB3, NDUFB7, NDUFB9, NDUFS1, NDUFS2, NDUFS3, NDUFS4, NDUFS5, NDUFS6, NDUFS8, NDUFV1, NDUFV2, NIPSNAP2, NIPSNAP3B, NLRX1, NNT, OGDH, OGN, PDAP1, PDHB, PDHX, PDIA4, PLIN1, POFUT1, PPIF, PPP1R27, PPTC7, PRDX3, SDHA, SDHB, SIRT3, SLC25A11, SLC25A12, SLC25A4, SUCLA2, SUCLG1, SUCLG2, SUOX, TACO1, TMEM126A, TMEM143, TOMM20, TST, TUBB2A, TXN2, UCHL1, UQCR10, UQCRC1, UQCRC2, UQCRFS1, UQCRQ, VDAC1
Column: 41598_2022_23544_MOESM1_ESM.docx-6-Symbol
Caption: Supplementary Information 1

Paper: PMC9637214
